Paper: PMC13715206
Source: Rummagene, which extracts columns of genes from supplementary tables. Genes are given as human symbols even where the study used another organism, and not in the table's order.

Column: 40364_2026_1023_MOESM6_ESM.xlsx-Respond_vs_Non_summary_stats-Unnamed_8; 40364_2026_1023_MOESM6_ESM.xlsx-Respond_vs_Non_summary_stats-Unnamed_13
Genes (544): MCAM LGALS3BP NCAM2 SOD1 CD44 FBLN5 ARHGDIB CST6 NDC80 RANBP1 C9 CLEC3B TPM1 FGA PROS1 SELENOP C7 RAB10 PROZ JCHAIN CNDP1 C8G TAGLN2 PLXDC2 SLC3A2 CTSF ADAMTS13 PIGR CA1 EPB41 S100A4 SERPINF1 ANPEP C8B IHH ITLN1 S100A9 CILP2 CAPNS1 NDST1 FRMPD1 APOH ANXA1 LCP1 SPP2 CAT PNP THBS1 VASN ACTN4 ATF6 MAN1A1 ADAMTSL2 CCDC102B PEPD CFHR4 SERPING1 EFEMP2 VWF FLT4 LILRB3 LAMP1 FSTL1 PLA2G7 C1QC MTHFD1 APOC1 CDH5 PGK1 MYL12B CD5L KRT2 ITIH2 CD14 APOC2 ANGPTL8 OLFM1 LYZ BOLA2 FGB CD93 CDC42 NAP1L1 PON3 FGL1 PON1 SERPINA4 PLG CFHR5 C1RL F9 C1orf56 SLC38A10 PML FCN1 ATP10A ECM1 DKK3 MEGF8 VTN VCAM1 CHL1 MMP14 POMGNT1 PKM LGALS3 MGP GPLD1 AFM APOM PHOX2B APOL1 NOTCH3 KNG1 CPN1 BCHE LBP F11 PSMA1 FCGR3A HYOU1 F7 C1S GPI HP MYL9 BPGM RAP1B MSN VASP APOA2 DEFA1 HSPG2 HBG1 GDI2 IGF2 ACTA1 GP1BA CRHBP CD109 FAM20C EXTL2 C4A C1QB SERPINA6 CDH1 LIMS1 EFEMP1 CPB2 ANG PARK7 CP ALDOB SAA1 YWHAE ADIPOQ CLIC1 AGT HSPA8 PRDX1 ATRN ENPEP PCOLCE ALAD F5 ITGB3 ICAM1 VNN1 LTA4H ZYX ANGPTL6 SLPI PTPRG WDR1 SERPINA11 HTRA1 C4BPB SERPINA7 CETP PTGDS IGFALS SNED1 ENO1 STOM MRC1 POSTN HSPB1 TBCA APOF SERPINA3 IL1R2 SERPINA5 PFN1 F8 PAPLN LRP1 SERPINF2 APOC3 COTL1 SPTB ACTN1 SELL MASP1 ICAM3 TFPI LTBP1 EZHIP CALD1 ENO2 LGALS1 TPM4 CORO1C MADCAM1 HABP2 MAPRE2 MINPP1 P4HB IGF2R LRG1 HRG ICOSLG F13B LAMP2 PPBP TUBA1A ADGRG6 GC TTR TGFBI TMSB4X PGLYRP2 STC2 MYH9 ERP44 AOC3 CHGA LUM MST1 MARCO PRG4 DPP4 S100A6 SOD3 XAB2 SNAP23 APOB ITIH1 IGFBP5 GP5 HBB MMRN2 C1R COLEC11 CDH2 CDH13 TLN1 KRTDAP ITGA2B C4B CFD HSPB6 FBLN1 PCSK9 ITGB1 LAMB1 CC2D2B PDLIM1 TPI1 CFHR1 GCM2 EHD3 SERPINA10 PPIB PRDX2 CTSD ZFYVE26 AZGP1 CCN5 COL6A2 MRC2 CAP1 CD248 ADAMDEC1 VCL DBH GPX3 BTD CCL5 REG1A PPIA FBN1 IGFBP7 FAT1 CAMP TIMP2 FCN3 COLEC10 PSMD2 TGOLN2 GAPDH OIT3 GSR SPINK5 CACNA2D1 INHBC HSPA1B HSP90B1 IGLL1 APOA5 CLU APOA1 IGF1 HBD INHBE HPX FGFBP2 YWHAB PTPRS AMBP APOE IGLL5 HSP90AB1 MEGF10 MROH2B MGAT1 MED12L HGFAC CFHR3 IL6ST TFRC COL6A1 ICAM2 SHBG NCAM1 KIT ENTPD5 NRP1 CFB PLA2G12B F13A1 CRP ADARB1 FCGR2A RARRES2 TTN SERPIND1 NOTCH1 MMP9 FN1 PMEL GTF3C3 LPA IDE MTPN CCDC88A KLKB1 TALDO1 KRT9 PSAP NME1 IL1RAP ZNF638 QSOX1 SAE1 FGFR1 SNCA ALCAM TUBB TXN CAVIN2 CRISP3 CALR CA2 BLVRB CORO1A BTF3 OAF CTRB1 CTBS KRT1 PSMA6 B2M SERPINC1 ENPP2 PTPRF SPICE1 CFP B3GNT2 LALBA MMP2 NEGR1 ARHGDIA YWHAG ORM2 FAN1 HSP90AA1 DSP ADAMTSL4 APMAP FCN2 ILK C3 TOR3A FTL CD99 PI16 ADH4 GANAB CFH CFHR2 HPR HLA-A CAMSAP2 C2 ITIH4 SAA4 APOD PZP RBP4 ALDOA CFL1 LYVE1 HSPA5 HBA1 ITIH3 APCS REEP6 RNASE4 PGD TUBB1 LCAT COL18A1 FLNA VCP UBE2NL IGFBP4 PLTP TGFB1 PF4V1 MBL2 C5 CFAP210 PCYOX1 PVR GPNMB C8A LILRA3 PLXND1 SH3BGRL3 COL6A3 AK1 NEXN F10 FCRL3 AHSG GSN F12 CCPG1 MYL6 SIN3A LDHB TNC S100A8 TPM3 ORM1 IGFBP3 COMP A1BG HEG1 NID1 GRN APOC4 F2 THBS4 LILRA2 TF FCGBP CRTAC1 DCSTAMP CAST DAG1 FETUB FGG LMAN2 CPN2 PF4 HLA-B CST3 GGH SSC5D A2M UBR4 EEF1A1 PDIA3 GOLM1 TUBA4A CD163 MYH8 BASP1 SOD2 ARPC4 MMRN1 SERPINA1 FERMT3 IGFBP2 C4BPA SRGN GRK4 ZNF648 IGFBP6 ANK1 RSU1 DCD TNXB MASP2 RNASE1 PLEK SPARC APP PTPRJ BST1 C6 PROC CNTN1 SAA2 SPTA1 PROCR SBSN CTTN CFI C1QA NHERF1 SPARCL1 ALDH1A1 GNPTG NOTCH2 EPHA1 APOA4 DSG2 GLIPR2 YWHAZ CCT2 PRKCSH DCTN3

Column: 40364_2026_1023_MOESM6_ESM.xlsx-Timepoint_R_vs_NR-Gene_name; 40364_2026_1023_MOESM6_ESM.xlsx-Timepoint_R_vs_NR-Gene_name_1; 40364_2026_1023_MOESM6_ESM.xlsx-Respond_vs_Non-Gene_name; 40364_2026_1023_MOESM6_ESM.xlsx-Timepoint-Gene_name; 40364_2026_1023_MOESM6_ESM.xlsx-Response-Gene_name
Genes (545): SERPINA4 JCHAIN NOTCH1 PLG MAPRE2 RARRES2 PGD APOB CFHR5 TTR YWHAB NEGR1 FBN1 RANBP1 DKK3 ICAM1 BOLA2 FAM20C NDC80 CTSD ADARB1 APOA2 FRMPD1 PGK1 CAMP CFHR1 GPI SOD2 KLKB1 TIMP2 TOR3A FCGR3A SELL PROC CCPG1 APOC2 EXTL2 FGL1 CETP FETUB ERP44 C1QA CFHR4 PARK7 PPIB C4BPB ZFYVE26 FCN3 BTD SERPINA10 CCT2 GSR S100A9 HGFAC HBG1 C1QB PF4V1 LCAT HSP90B1 XAB2 KIT MED12L COLEC10 TNC TGFBI HBA1 AHSG CORO1A CTTN TF POMGNT1 NHERF1 CD44 ALAD COLEC11 ALCAM GNPTG NOTCH3 SERPINA1 MROH2B CP STC2 EFEMP1 CAMSAP2 ENO2 CHL1 AFM APOM ENPP2 PLXND1 APOC4 F13A1 COTL1 F8 CDC42 FBLN5 CCL5 MASP1 IGF2 THBS4 CLEC3B CAST FAN1 GDI2 SERPINC1 DSG2 MSN CTSF F5 NOTCH2 SPARC FAT1 HLA-B FTL COMP CFD B2M PVR FGG HSPA8 ORM2 HPX PTPRG ZYX SERPINF1 FCN1 CFI LUM ALDOB CDH13 UBE2NL CD99 SSC5D MRC1 IGFBP3 UBR4 ZNF638 TPM1 AK1 HLA-A FCGR2A PPBP SOD1 PTPRS MRC2 MMP2 C8G IL1R2 F10 RAB10 GPLD1 CPN1 CFH GPX3 INHBE REEP6 POSTN PNP CTRB1 HEG1 ANG ENPEP ACTN1 TGFB1 FBLN1 SOD3 VCL NDST1 BLVRB RNASE1 ITLN1 SNAP23 AOC3 PTPRF PSAP DPP4 C5 ARHGDIB GAPDH RNASE4 PLEK MGAT1 SBSN COL6A3 FERMT3 GRN RSU1 C4B SPP2 SELENOP LTBP1 ARHGDIA F11 ARPC4 CAPNS1 ADAMTSL4 GC CCN5 SH3BGRL3 CST3 GCM2 CDH1 ORM1 PLTP MMRN1 VCP COL6A1 CALD1 ATRN HSPB6 LYZ ALDH1A1 BCHE PFN1 PSMD2 ITIH4 CORO1C TGOLN2 IGFALS CALR GOLM1 LGALS1 HABP2 MYL12B NRP1 MTHFD1 GANAB MTPN ITGA2B GP1BA ILK ICOSLG PHOX2B TPM3 IGFBP2 C7 IGFBP7 TUBB1 VCAM1 HBB BTF3 PRDX2 ANXA1 PMEL KRT9 NAP1L1 YWHAZ B3GNT2 C1QC TLN1 PSMA6 PON1 PCSK9 MASP2 BST1 ALDOA HSPA1B PRKCSH S100A8 ANGPTL6 REG1A CPB2 CDH2 MST1 COL18A1 GGH C1RL APOE EZHIP EFEMP2 VNN1 ACTA1 LMAN2 CST6 CFP F9 ITGB3 LILRA3 HSP90AA1 MINPP1 HSPB1 GTF3C3 ENTPD5 PPIA CLIC1 C8A MAN1A1 LAMB1 IGLL5 HTRA1 SAE1 RBP4 PEPD LTA4H APOF FN1 P4HB LGALS3 PLA2G12B MYH9 SNCA NID1 SERPING1 F7 FCRL3 A2M IL1RAP CAVIN2 A1BG AMBP CFB C1orf56 TUBA4A ADAMTS13 GRK4 ADAMDEC1 LALBA ACTN4 VASN PZP APOA4 FCN2 DCSTAMP PDIA3 IGFBP5 F12 C1R CAT APOC1 HP F13B DSP C4A CCDC102B SLC38A10 IGFBP4 ANGPTL8 LGALS3BP PCYOX1 TNXB SERPINA3 PF4 C1S PRDX1 DBH SERPINA7 OAF CA2 CFL1 IGF1 SPTA1 FGA PON3 TAGLN2 DCD VASP CC2D2B SPICE1 ADIPOQ LPA YWHAG CAP1 CILP2 FLT4 SLC3A2 CNDP1 APP SERPIND1 DAG1 AGT ITIH2 SAA1 TPI1 LDHB CPN2 TFPI MYH8 F2 APOH ANPEP MYL9 CLU MARCO EEF1A1 PRG4 CD93 PLXDC2 AZGP1 FCGBP CD14 CFHR2 SERPINF2 C3 CTBS LAMP1 GP5 C2 MMRN2 SPARCL1 C6 MCAM QSOX1 ICAM3 C8B KRTDAP CNTN1 GPNMB ZNF648 PKM TPM4 EHD3 IL6ST TALDO1 SAA4 LRP1 SRGN CRISP3 S100A6 DEFA1 BPGM TMSB4X SERPINA6 OIT3 GLIPR2 CACNA2D1 PROZ RAP1B CCDC88A OLFM1 CRP PAPLN WDR1 KRT1 CDH5 CRHBP APCS PI16 ADH4 S100A4 IGF2R LBP LCP1 ANK1 SLPI APOC3 TBCA APMAP ADGRG6 SERPINA11 PROS1 ITIH1 SIN3A STOM LYVE1 HSPA5 CD248 INHBC CRTAC1 ITIH3 MYL6 PLA2G7 PDLIM1 THBS1 EPB41 HPR ITGB1 MMP9 IHH LRG1 SNED1 MBL2 PTGDS SHBG PSMA1 TTN FLNA CHGA ATP10A TUBB MADCAM1 ECM1 YWHAE SPTB ATF6 CD109 ADAMTSL2 TXN DCTN3 BASP1 PIGR LAMP2 NCAM1 HSPG2 MEGF10 LILRB3 PTPRJ C4BPA ENO1 LIMS1 IGLL1 MMP14 APOD MEGF8 COL6A2 FGB SAA2 HYOU1 CD5L LILRA2 TFRC GSN MGP FGFR1 TBXT HSP90AB1 CA1 APOL1 FGFBP2 VWF HBD VTN IGFBP6 CFHR3 SPINK5 PCOLCE CD163 SERPINA5 FSTL1 NEXN CFAP210 PGLYRP2 IDE NCAM2 NME1 KNG1 PROCR EPHA1 TUBA1A KRT2 HRG ICAM2 PML APOA1 C9 APOA5
